Paper: PMC5844720
Source: Rummagene, which extracts columns of genes from supplementary tables. Genes are given as human symbols even where the study used another organism, and not in the table's order.

Column: oncotarget-09-11948.nxml--Gene_Name
Caption: used an Illumina HiseqXTen platform (Illumina, San Diego, CA) for sequencing with (2 × **1**)  List of up-regulated and down-regulated mRNAs detected using RNA-seq (FC ≥ 2.83, P < 0.05)MPOMAGEB2CD8ABPIPGLYRP1LOC283788IL18R1ADCYAP1CXCL13MS4A1SERPINB4MMP12PIPLEFTY2IL13RA2CSMD3OR51E1PTH2RADRB3CCL4L2ERAP2LTFPADI4OR51E2FKBP5FOLH1CD3GCOL6A5TUBBP5CLEC4MS100A9DIO3LOC645752CD3ETNNT3S100A8FUT9KRT31KRTAP11-1KRT85KRT81KRT34EPSTI1IFI6IFI35KRTAP3-2KC6KRT83OAS3USP18CYP26B1LNX1-AS2IFI44TNFRSF4LOC339975CLDN11KRT35KRT33AOAS2KRT86DCDACANPKD1L2SCGB1B2PCMPK2ADAMTS18KRT33BIFIT1MX1RSAD2IFI44LLINC00487ISG15SULT1A2DMC1FAM132BNRIRMTHFD2P1OR8B2LOC101929128
Genes (69): ACAN, ADAMTS18, ADCYAP1, ADRB3, BPI, CCL4L2, CD3E, CD3G, CD8A, CLDN11, CLEC4M, CMPK2, COL6A5, CSMD3, CXCL13, CYP26B1, DCD, DIO3, DMC1, EPSTI1, ERAP2, ERFE, FKBP5, FOLH1, FUT9, IFI35, IFI44, IFI44L, IFI6, IFIT1, IL13RA2, IL18R1, ISG15, KRT31, KRT33A, KRT33B, KRT34, KRT35, KRT81, KRT83, KRT85, KRT86, KRTAP11-1, KRTAP3-2, LEFTY2, LTF, MAGEB2, MMP12, MPO, MS4A1, MX1, OAS2, OAS3, OR51E1, OR51E2, OR8B2, PADI4, PGLYRP1, PIP, PKD1L2, PTH2R, RSAD2, S100A8, S100A9, SERPINB4, SULT1A2, TNFRSF4, TNNT3, USP18
